Paper: PMC11311847
Gene lists read by software from the paper's tables and supplementary files (Rummagene). Names were converted to human gene symbols, whatever the organism studied; row order is not kept.

Column: cells-13-01250.nxml-Table_1-Gene
Genes (6): GAPDH, RUNX2, COL2A1, ALPL, FABP4, ACAN
